Source: Rummagene, which extracts columns of genes from supplementary tables. Genes are given as human symbols even where the study used another organism, and not in the table's order.

Genes (14): PLAC8 C12orf57 NUCLEOLIN C5 C9 C3 C6 C2 C7 SUPT20H POLR3H TBL1XR1 C4A BBS9
Column: pone.0279819.s003.xlsx-Sheet1-criteria; pone.0279819.s004.xlsx-Sheet1-criteria
Caption: (XLSX)  Click here for additional data file

Paper: PMC9901768
